Paper: PMC2921682
Gene lists read by software from the paper's tables and supplementary files (Rummagene). Names were converted to human gene symbols, whatever the organism studied; row order is not kept.

Column: v1.xml-TABLE_2-Gene
Genes (27): CTNNA1 PDE4D GRB14 SCN2A CHODL CSRNP3 FHIT LIPI COBLL1 USP25 NRIP1 RBM11 ME2 PARD3 SLC38A11 GALNT3 C21orf91 SCN3A PTPRD CXADR KEAP1 MZF1 SAMSN1 TMPRSS15 ELAC1 CNTNAP2 HSPA13
